Paper: PMC13510106
Source: Rummagene, which extracts columns of genes from supplementary tables. Genes are given as human symbols even where the study used another organism, and not in the table's order.

Column: v1.xml-TABLE_2-Gene; v1.xml-TABLE_2-Ensemble_ID; v1.xml-TABLE_6-Target; v1.xml-TABLE_7-Gene
Genes (8): AKR1C3, CA9, EGFR, GSTA1, MAPK8, MGST1, PPARG, RB1

Column: v1.xml-TABLE_3-Exposure_factor; v1.xml-TABLE_5-Gene
Genes (5): AKR1C3, MAPK8, MGST1, PPARG, RB1
